Paper: PMC12015954
Source: Rummagene, which extracts columns of genes from supplementary tables. Genes are given as human symbols even where the study used another organism, and not in the table's order.

Column: tx5c00030.nxml-Table_1-gene
Genes (8): ACAT1 CYP11A1 CYP19A1 CYP17A1 SCD ACAT2 CYP11B2 CYP21A2
